Paper: PMC12267854
Source: Rummagene, which extracts columns of genes from supplementary tables. Genes are given as human symbols even where the study used another organism, and not in the table's order.

Column: 42003_2025_8485_MOESM3_ESM.xlsx-Supplementary_Data_6-Supplementary_Data_6_The_rank_of_selected_genes_in_Supplementary_Fig_2B_across_different_methods
Genes (11): A2M ATF3 CEACAM6 GSTA1 KLF4 MEIS2 MUC16 PCLAF RAMP2 SAA2 SYNE1
